Paper: PMC12683674
Source: Rummagene, which extracts columns of genes from supplementary tables. Genes are given as human symbols even where the study used another organism, and not in the table's order.

Column: v1.xml-Table_2-Nearest_gene_s
Genes (17): AHCYL1, ALCAM, ATP8A2, BRINP3, CRBN, EFNA5, JMJD1C, KCNJ3, KRTAP13-2, MROH7, PAK5, PAM, SDK1, WWOX, ZNF385D, ZNF521, ZNF682
